Gene lists read by software from the paper's tables and supplementary files (Rummagene). Names were converted to human gene symbols, whatever the organism studied; row order is not kept.

Genes (950): USP39 THOC6 TJP1 SART1 AP2B1 NOP2 PRDX3 SEC61B LANCL1 ATAD3A TJP2 LUC7L LTV1 PLRG1 DHX30 HNRNPK PAF1 BCAS2 MOV10 SMC2 MRPL58 CPSF6 KIF2A ILF2 ATP2A2 UQCRH IPO4 NOC4L RBM26 FARSB RPL23A APEH WDR82 TOMM40 CACYBP GNL2 ANKRD17 SEC63 POLR2B RPL23 AQR SMARCC2 HNRNPA2B1 RBM34 RIF1 HSPH1 ACAD11 BCKDK NACA ZFR BRD2 PRPS1 SMC3 PSMD3 CYFIP1 RBM4 DHX57 ZC3H11A RARS1 MOGS MRM1 YWHAB BCLAF1 ASCC3 ACTR1A ZC3H15 YTHDF3 SRP9 DDX50 DKC1 LBR ADNP AP3B1 EIF4A1 EIF2S3 RNH1 CLTC SRRM1 HNRNPAB COPA PYCR1 MRPS25 TFB1M GMPS GRSF1 RPS18 STAU1 CCT5 GALK1 MAGT1 DNAJC13 PUS7 CHCHD3 MRI1 HNRNPC RPL18 HSPA1A CKMT1A RPS25 CAD SCAF4 SDC2 YWHAE RTCA MYBBP1A LYAR TERF2 RABGGTB WDR3 EIF3B MYO6 EIF3E EIF3C PRKDC HACD3 DUSP3 SURF6 AP2A1 GEMIN4 RPL12 RPS5 SREK1 MRTO4 RBBP6 RPS9 ELAVL1 ISY1 HNRNPH1 EFTUD2 ELP2 KRR1 DAP3 DNAJA3 UTP20 DDX21 PRP4K SLC25A11 EMG1 MFAP1 LSM8 NCAPD2 KTN1 RCC2 MRPS23 G3BP1 LDHA DDX1 SF3B3 AHCY LRPPRC CSDE1 COPS2 NR2F1 SNRPF TMEM33 BAZ1A MAP4 UBA52 KHDRBS1 RPL26 EBNA1BP2 RPS7 PYCR2 ADAR RPL28 SCAF11 RPL35 KARS1 AGK RPS27A HNRNPF CCT2 TXN MCM5 PDCD11 RRP1B DEK HNRNPH2 SRSF4 NPM1 PARP1 IARS1 MRPS15 SMARCC1 CNP PRPF3 CSNK2B MRPL4 PPP1CA TPR RPS15 MDN1 MRPL18 CAND1 TFAM YTHDC2 PPP2R2A NOP16 UQCRC2 FXR1 RPS10 ILF3 RPS16 ALDH1B1 RPL24 PPAT ZC3H18 PRMT5 RBM28 PPFIA1 WDR36 EIF3F MAPK3 EPB41L2 FASN SUGP2 FMR1 TUBB2B DIDO1 BOP1 DCAF1 CSNK2A2 MRPL37 MRPS12 SNRPD3 SF3B1 RBM19 MRPL15 MRPL22 MARK2 CDC16 DIS3 POLR3A EIF3H PPIE RPS20 SIRT1 SMU1 DRG1 SRRM2 MRPL9 UTP18 SRP68 LSM14B DDX20 TXLNA GTPBP1 RPL14 RPSA MAX ATP5PB PPP2R1A ATP5MK FIP1L1 SIN3A RFC2 RTCB METAP1 MTA1 QPCTL DDX54 MRPL47 PURA YBX1 TOE1 NONO EIF4A3 PCID2 EIF4B RBBP4 GTF2F1 RTRAF CHD4 MRM3 TAOK1 AKAP8L SDCBP POLDIP3 LETM1 NEMF SSBP1 CPSF1 SLX9 LARP7 RBFA EXOSC4 DPM1 CKAP4 DHX37 WDR5 SF3B4 DDX47 MRPL20 ACSL3 RPLP2 MAGOHB SNU13 CSNK1E POLR2A KIF2C RPL27A CAPZA1 ABCD3 NOLC1 TARDBP DFFA HSPA9 CHLSN NUP153 MACROH2A2 DRAP1 MRPL21 TAF15 EIF2A HTATSF1 ATP5F1C NIPSNAP1 UGGT1 RPS2 EIF3G HSDL2 MRPL16 MTDH SF3A3 SLC3A2 NIFK THOC2 MPHOSPH10 LLGL1 PUF60 NUFIP2 HSD17B12 NXF1 PHB1 MAP4K4 DDOST SYNCRIP USP10 SLC25A5 PRRC2B BUB3 HDAC1 TBL2 PRRC2A RPF2 SRSF5 EMD XRCC5 ZNF687 LMNB2 PTBP1 CCDC47 PNPT1 MATR3 RPL35A LDHB HNRNPU KPNA3 SLC25A6 PNO1 DDX24 HPRT1 MRPS2 POLR1A OTUD6B RBM6 POLR1G DOCK7 ELP1 PSPC1 ERC1 RPS23 UBR5 GNAS NDUFS3 H1-4 MRPL11 RPL10A ACTN1 RBBP5 DARS1 ASPH ACTG1 MRPL40 RPS28 RANGAP1 TSLIG3A XRN2 IPO7 CCDC124 EXOSC7 ERH RRP15 FHOD1 ABT1 USP7 PYCR3 NAP1L1 TNPO1 DYNC1H1 EEF1G SLC25A1 RPL36 TUBA1B NSUN2 SON DDX41 ERP44 IK PLOD3 ACAT1 ETFA SFSWAP NDUFAF4 PRDX6 RPS12 HNRNPA0 TRMT1L RPL19 RBBP7 SSR1 PRPF19 FAM120A BMS1 COPB1 STAG2 SRSF2 CLASP1 LUC7L3 PABPC4 PPP1R10 H4C1 SRSF7 HNRNPUL1 TRIM28 IGF2BP1 STT3A RPL18A RPL10 CAPZA2 SRRT PWP2 LARP1 TFCP2 MRPS7 NUDC CLASP2 CTCF DNAJB12 SNRPB2 PYM1 MTCH1 ACIN1 LIN28B GIGYF2 POLR2H EIF3L YWHAQ ABCE1 SMC4 SERBP1 PSME3 PHF5A NUCLEOLIN PDIA6 PELO RBM14 RACK1 RAB1B POLR3F HEATR1 TMPO EPRS1 RBM3 EIF3D THRAP3 HDGFL2 PFKM YTHDC1 PPM1G MEAF6 POLR2E MRPS31 ASCC1 HSPA4 SF3A2 PES1 MAZ HSPA4L HSPA8 FTSJ3 NVL PRRC2C RPLP0 GAPVD1 YWHAZ ANAPC1 DDX5 RPS26 EXOSC9 RPL37 DHX36 CDC5L POLRMT NOC3L PAXBP1 RPL27 CHTOP POP1 SRSF9 MYL6 SND1 RPN2 HNRNPH3 SPTBN1 CIAO1 EIF5 MRPS34 IMPDH2 TOP2A CEP170 EIF6 FXR2 FLII ERLIN2 DDB1 RPL32 CCT6A MYH9 MRE11 ABCF1 NUDT21 EIF3K POLR1C MRPL53 NSRP1 FARSA MRPL39 ALDH18A1 CTR9 RPP38 CSNK2A1 EIF5B MRPS26 SLIT2 CDK9 NAT10 DDX10 CCT3 RPS8 LOC102724594 RPL31 EIF3A FHL1 HNRNPA1 EXOSC2 RPS6 RPS29 NKRF PRMT1 SMARCA4 TSR1 RPL5 NOP56 QKI SRSF1 STRBP GTPBP4 SNRNP200 RFC4 NME4 IDH3B HEXIM1 CEBPZ MCAT DDX42 SMARCA5 PAK1IP1 CCDC86 EIF3J H2BC11 SPIN1 SSB RPS24 PAICS ABCF2 PPIL4 NUP205 HAT1 MAD2L1 CCT4 RIOX2 CPSF7 RPL8 ZNF326 RPL7A SRSF6 RPL21 MBD3 GTF3C4 U2SURP ERAL1 NTPCR RFC3 COPB2 B3GAT3 TPM3 CCT8 AMOT NCBP1 KRI1 SEC11A MRPS28 ZCCHC3 RPS3A GTF3C2 SUPT16H PRPF8 SNRPD2 ANAPC7 WDR48 LSM7 SNW1 ME2 YBX3 RPL9 SMC1A WDR77 SF3A1 WBP11 EIF2S2 MRPS11 PWP1 IFRD1 TRMT6 PCBP2 HNRNPUL2 SRPK1 RRP12 IGF2BP3 ELP3 NOP58 EPB41 RPL6 TCOF1 FLNA ZFC3H1 ASCC2 CWC15 MTA2 GTF3C3 CAPRIN1 ARCN1 EXOSC8 H1-10 CDC23 RPL36A USP9X PRDX4 PTCD3 MRPS9 MRPS35 RAE1 DDX17 AIMP1 SLTM AAMP DCAF7 EIF2S1 RPS11 C1orf35 ZC3HAV1 PRPF31 POLDIP2 PABPC1 PQBP1 DHX29 MCM7 YME1L1 RPRD1A SCAMP3 POLE LUC7L2 GLUD1 CHMP1A ZC3H4 SPOUT1 MSH6 GLRX5 RRP1 TCP1 RAD50 BYSL DCTN2 YWHAH CKAP5 SSRP1 NOC2L H2BC12 GPX4 UPF3B GPS1 MAGED2 CDK2 KPNA2 TRMT10C H3C1 RPA1 BZW1 RPS27 ESF1 PSIP1 RALY RPL13 TUBB4B PSMC6 MAPK1 IRS4 RBMX DIMT1 ZNF207 NSUN4 NAMPT SNRPN DDX18 OLA1 NCLN MAT2A DHX9 CDK12 COPS3 AP3D1 RPS13 GTF2I CHP1 ACLY VDAC3 SAFB EMC2 SPCS2 POLR3B EIF1AY SEC62 RPL38 PSMD14 ANP32B RPL13A EIF3M DDX6 RPS14 ALYREF MRPS16 RPL34 TRA2A TBC1D4 SRSF3 EIF3I HNRNPR RBM15 RBM39 SNRPA SPTAN1 PSMC5 PRPF4 MRPL48 RPS21 MRPS22 RSL1D1 RAN CNBP ACTL6A MACF1 CDK4 MYH10 NMT1 FAU ATXN2L UFL1 RPL4 SNRPA1 DDX3X RUVBL1 SLC4A7 POLR3C SNRNP70 CMSS1 SLIRP NUMA1 MTREX NME1-NME2 RPL15 STOML2 RPS4X CCAR2 TXLNG RPL37A MRPS27 RPS15A CBX1 RPL30 PSMC2 MRPL44 DHX15 EXOSC6 TEX10 GNL3 MRPL3 RRS1 GRWD1 DCTN1 NCBP3 MRPL1 SNRPC MAT2B HS2ST1 RPL3 CDK11B RPL17 PABPN1 MRPS18B SET SLC25A13 C11orf98 WDR18 RPL11 CHID1 IFRD2 TECR NOB1 SAP18 SLC16A1 MEPCE HELLS MRPS33 SUPT5H HSD17B10 MRPL45 SUPT6H TOP1 IGF2BP2 HNRNPA3 SRPRA PELP1 PDS5B ASNS RO60 RPL7 THOC3 TRAP1 TFIP11 DDX23 EEF2 COPS4 HDAC2 G3BP2 IQGAP1 HSPA5 FUS LAS1L HNRNPD CPNE3 U2AF2 SF3B2 RPL29 URB1 PRPF40A RANBP2 IPO5 SMN1 EEF1D EIF4G1 MYO1B PGAM5 CBX3 KCTD12 PHF6 RCL1 RPL22 MRPL43 PDS5A HADHA RPS19 GRB2 ZNF768 SAP30BP WARS2 GEMIN5 DHX8 GTF3C5 SRPK2 FBL EXOSC1 MACROH2A1 PPAN CCT7 RBMX2 POLD1 MPHOSPH6 WDR26 WDR6 YWHAG LRRC59 LIG3 PSMD2 MTHFD1L DDX55 XRCC6 RIOK1 SRP14 CDC27 ZNF24 YTHDF2 HBS1L SLC25A22 PRPF6 WDR43 PPHLN1 PPIA VDAC2 APRT HSD17B4 LSM4 TBL3 RBM8A AAAS GTF2F2 NUP54 VCP RBM10 MRPL38 RRBP1 PSMB5 TRA2B SNRNP40 LRRC47 GTF3C1 SART3 MRPS5 MRPL46 HNRNPL HNRNPDL BRIX1 ACTN4 DDX27 PRPF38A STRAP PNN PPP2CA RBM25 RPS3
Column: elife-98152-supp1.xlsx-Sonication_Extract-PROTEIN

Genes (585): ACSL3 NME2 ATP5ME CANX RBM28 STRAP NOP56 MRPS33 YBX3 RPL35A RARS1 YWHAH MCM5 HSD17B10 H4C1 WDR5 NACA SRRM1 PSMC2 RPS27 ZFR ZC2HC1A C11orf98 TUBB2B TRA2B ATAD3A ELAVL1 TECR TXN EEF1D TOE1 RFC5 TRAP1 RPP30 PSMC4 USP9X EIF3D LOC102724594 MRPS31 PGAM5 MTREX PRRC2B VDAC2 MARCKSL1 TRIM28 TSR1 MYBBP1A PRMT5 TM9SF2 MYH9 CHD4 SPTAN1 ACTB PWP1 MRPS26 ARF3 EIF3M CCAR1 RTCB DHX15 HSPA4 RPL13 WDR18 SF3B2 CCDC47 HNRNPD SPTBN1 PLRG1 RTCA YWHAE GSPT1 MRPS7 TUBB4A MOV10 RPL26 HSPA4L GTF3C2 COPS5 RPL19 GTF3C1 RPL37 LBR MAPK14 IPO4 PSMD2 EIF3I HUWE1 FXR2 PPP2R1A C1QBP PTBP1 MCM3 RRP1B HNRNPA1 SEC63 GPS1 PSMC6 ZFP91 IMPDH2 CKAP4 CBX3 LRRC47 RPL32 SF3B4 DDX50 PPP2R2A SNRPD2 DDX17 RCC2 CEP170 VIM RANGAP1 PPP2CA MRPS12 TMED1 GTF3C4 RTN4 SSR4 CSE1L BCLAF1 EIF3H DYNC1H1 H1-4 HNRNPH1 SRPK1 DDX24 NAP1L1 LETM1 PDCD2L PHGDH COPS3 EIF3E UTP14A TRIM25 H1-10 DNAJC7 PARP1 HSPH1 DDB1 PPAN ZNF768 SERBP1 CSDE1 MAGT1 RPL15 CAPZB RBM14 UMPS DHX36 SRSF4 DDX56 KCTD12 THOC3 ELP1 DCTN2 NCBP1 NDUFA7 GTPBP4 RPL29 RPS3 RPL7 PTCD3 HNRNPF EPRS1 MRPL11 EXOSC9 RPLP2 CCT5 SF3B3 CIAO1 YBX1 TRA2A RAE1 C8orf33 IPO5 CACYBP MRPS23 ATXN2L EXOSC4 SNRPD3 RPS14 SMN1 HSPA1A RPS15 PLS3 RDH11 SNRPF SLC25A22 CLTC DDX3X COPS2 RPL36A RRBP1 HNRNPA0 TIPRL H1-2 ILF2 SRP14 EIF4A3 YWHAZ CDC5L EIF2S1 GRWD1 DNAJC9 MAPK1 EIF2B2 RUVBL1 ZC3HAV1 SDHA DDX31 GNL3L RPN1 SRRM2 NPM3 COX6C EBNA1BP2 USP10 SRBD1 EIF5B HAT1 PSMC3 HSPD1 MRPS35 ZNF48 PSMD1 SUPT5H DDX54 CAND1 EXOSC1 SFPQ IDH3A RRP15 CCT4 RPS19 CMSS1 VCP ALDH3A2 GTPBP1 ZNF771 MATR3 RPL37A PABPC4 FMR1 SRSF3 RPS8 XRCC5 NAT10 BRIX1 KPNA3 ABCF1 DHX57 SART3 SSB SDAD1 HNRNPA2B1 RPL23A COPS4 RPL11 NRDC SSBP1 EIF3C NOP2 RPS13 TIMM44 GNL2 RPL21 B3GAT3 SEC23IP RPL14 CCT3 HNRNPU ANXA2 ELOA IMMT SRSF6 RPL35 AAMP ZC3H8 ERLIN2 RPS15A CAD MRPS9 GTF3C5 SNRPB2 RUVBL2 SMC1A RPL3 EIF3B TOP1 PAICS PSMC1 MAPK3 PSMC5 DDX27 IRS4 PELP1 ZNF326 CTCF NEMF FBL NOL12 SF3B1 SCAMP3 RPL13A LYAR EEF2 RPL31 RFC3 RPS12 LAS1L MRPS16 PRPF19 NSUN2 XPO1 MRPS18B DARS1 RPL27A GNB2 ERH PRPF8 DDX6 GNL3 LRRC59 RPS11 RPL12 RACK1 CTPS1 PRKDC SNRPA1 WDR77 FXR1 LARP7 ACLY YTHDC1 SH3GL1 FAM76B TSLIG3A RPS27A TNPO1 WDR6 RPS3A RPL28 YWHAB MRPS34 SRSF2 AHCYL1 CAP1 GTF2I DRG1 THRAP3 EIF2S3 RPS9 KPNB1 RPL39 DHX9 GIGYF2 RPF2 COPB1 KTN1 BUB3 RABGGTB NUDC RPL22 PRDX6 RPS10 RPL36 ARCN1 HNRNPR RRP12 SRSF9 SF3A1 UBA1 FASN FLNA SRPRA CCT6A RAN RPL27 TRMT1L JPT2 RPS2 DDX21 HNRNPC IARS1 RPS4X UPF1 SRSF7 STOML2 RFC1 IPO7 RPL7A MRPS15 RPL10 PSMD3 RPL10A CHLSN NUCLEOLIN DDX18 EFTUD2 DNAJB12 LARP1 ASCC3 EIF3A WDR36 LARP4 PSMD7 SLC25A13 PSMD11 RPL18A XRN2 DDX10 SMC2 ACBD3 EIF3G RPL5 PRPS1 DHX30 PFN2 RPS6 VPS35 EIF4G1 DDX47 GEMIN2 CRKL MRPS22 TPM3 RPL23 RPL18 RRS1 DFFA YTHDC2 GOLGA2 HNRNPH2 ALYREF EXOSC6 UBXN1 RPS16 SNRNP200 RBBP4 TMPO ACTR1A ILF3 KRT6B NKRF DHX29 NOP16 NUFIP2 TUBA1A MRPS5 H1-0 HTATSF1 RPS25 POLR1C YWHAG CCT2 RBM26 TUFM PHF6 PHB2 GTF3C3 CAPZA1 PRDX4 RSL1D1 FTSJ3 WDR48 HP1BP3 TMEM43 NOMO3 EIF4B SCAMP2 DHX37 RIOK1 TEX10 RPLP0 NOM1 YWHAQ MCCC2 RPL6 PSMD13 RPL24 CNBP CCT8 NOC4L HSPA8 DHRS7B SUGT1 DAP3 CNP MTDH DICER1 VDAC1 RPS24 PRMT1 KHDRBS1 ACTN1 RPS23 MRPS27 RPS26 FUS TCP1 PURB PRRC2C NQO1 MAT2A LPCAT1 CAPRIN1 SYNCRIP DDX1 HNRNPA3 CLINT1 RPL34 EEF1B2 TBL3 RPS29 BSG AIMP1 PELO TUBA1B KPNA2 CKAP5 MDN1 RBMX FLII SRSF5 RPL30 PDCD11 RPL4 G3BP2 DDX55 TOMM20 U2SURP PABPC1 EWSR1 PYCR3 AHCY BCAS2 SUCLG1 XRCC6 GRB2 HNRNPK MTHFD2 XPO5 PRRC2A IGF2BP3 PURA USP7 RPL8 RBBP7 HNRNPUL2 IGF2BP1 KRR1 MAZ PRPF38B EXOSC10 DNAJB11 CPSF1 IK G3BP1 HNRNPM SRSF1 VARS1 CDK4 H1-3 LRPPRC HSD17B12 ABCF2 DDX5 COPB2 RFC2 RPS20 RFC4 MPHOSPH10 CLNS1A POP1 CCT7 MAP4 HNRNPUL1 RPL17 NPM1 EEF1G HSPA5 EIF3L GEMIN4 RPN2 GRSF1
Column: elife-98152-supp1.xlsx-Polysomal_Lysis_Buffer_Extract-PROTEIN

Genes (570): RRP12 SF3B1 COPB2 SLC16A1 SNRPN SPTBN1 WBP11 H2BC11 ABCF2 FMR1 RPL35A POLR1C IPO7 EEF1G RBM10 DARS1 RTRAF RBBP7 THRAP3 RPL15 FASN PLRG1 GEMIN5 SEC63 G3BP2 CHD4 RPS3 RPL7A LBR ATAD3A RPS2 FLNA CKAP5 POLR2A PGAM5 SRSF9 GTF3C3 SRSF7 DCTN2 NUFIP2 TUFM RPS6 CPSF7 PRDX3 RPL13A THOC2 MFAP1 ANKRD17 RPSA RPL36 RRP1 RBM39 NACA MAPK3 RPL24 SET MRPS7 SRSF1 ZC3H18 TMPO GTF2F1 DHX29 ANAPC7 SMC1A SNRPA1 ACTN4 ATXN2L DDX6 MCM3 CLNS1A TRA2A RANGAP1 HNRNPA3 HNRNPA1 ACLY MCM5 RFC1 ARCN1 RANBP2 DHX9 CCT2 YWHAZ CSNK1E RRP15 PSMC4 CAPZA1 XRCC5 RPS27 PHGDH H1-2 TBL2 PSMD3 DDX3X SRSF6 HSPH1 RPL23 RPS4X EIF3F USP9X TRA2B H1-10 EIF2S3 BUB3 COPA SNRPD2 EIF2A YTHDF3 LARP1 SSBP1 MRPS26 PUF60 NSUN2 RPS8 USP39 MAGED2 ACTB VDAC2 DAP3 UBA52 TCOF1 GNL2 POLR2E SUPT16H C1QBP NAP1L1 HSPA4L GLUD1 RAN PSMC6 RPS28 EIF3B SLIT2 USP7 PYCR1 DHX36 U2AF2 IGF2BP1 SMARCA4 RPS23 PWP1 SNW1 TUBB4B AHCY RPL4 SRPK1 HDGFL2 RPL18A RUVBL1 EIF3D PABPC1 ANAPC1 RPS11 CSNK2A1 DDX27 UPF3B POLDIP3 SRSF3 SRPK2 ATP2A2 HNRNPC SAP18 HADHA GNL3 PRPF31 BCLAF1 POLR1A DHX37 DYNC1H1 CHTOP SLC25A6 HSPD1 MRPS31 MRTO4 MRPS28 HTATSF1 CPNE3 EIF3G SRP14 CKAP4 ILF2 TRAP1 MAP4 BYSL RBM26 H1-3 CCT3 PSPC1 ALDH3A2 GRWD1 LRPPRC SYNCRIP EIF3H BOP1 PRRC2A HSPA4 LUC7L3 HNRNPUL1 RBMX NUCLEOLIN DHX8 PNN HNRNPF HNRNPA2B1 MCCC2 SMU1 ADAR PSMD2 EEF2 DHX30 RPL10A NKRF SLC25A11 FARSA YTHDC2 EPRS1 ASCC3 HSPA9 IMPDH2 YWHAG SUPT5H RPL23A RRBP1 NOC2L CDK4 MRPS15 RPS7 EEF1D EIF5B NEMF RARS1 VCP CEP170 PHB2 HSPA8 PLS3 EIF4G1 SPTAN1 HNRNPDL LTV1 RPS21 RPS25 GRB2 RPL27A ME2 SSRP1 FXR2 YWHAH COPS4 MRM3 MRPL15 MTREX DDX23 PCBP2 CAPRIN1 WDR77 TAOK1 PELP1 LARP4 RPL27 PPM1G SNRNP200 MRPS5 RPS27A RPL28 ACTG1 CAPZB TSR1 SF3B3 KHDRBS1 ZNF326 PYM1 CSDE1 MATR3 DDX54 TJP1 COPS2 SLC25A22 PURA COPB1 BCAS2 RPL35 SLC25A13 RPS15 PARP1 MSH6 RPL31 RPLP2 HNRNPM MCAT SNRPA RPL30 RIOK1 RPL7 H1-0 CPSF1 RFC2 EXOSC1 G3BP1 DDX24 RTCB CSE1L SCAF11 EEF1B2 VDAC1 HUWE1 SRSF2 RPS24 ZC3HAV1 UBA1 DDX1 DRG1 MRPS2 RPL12 DDX21 USP10 PRPF6 SNRNP70 HAT1 NUDT21 HNRNPUL2 EIF4B DDB1 ACTN1 KTN1 UQCRC2 CKMT1A DDX41 SART3 GRSF1 POLR2B PRMT1 U2SURP ELAVL1 DEK PTCD3 SMC2 STRAP KARS1 PABPN1 TBL3 SMARCA5 RPL32 EIF3C PRDX4 RPS9 MTDH GTPBP4 EFTUD2 HNRNPK RAE1 MRPS27 SNRNP40 HNRNPAB EIF2S1 RPS20 RPS12 MRPS23 EIF4A1 RPL36A NOLC1 RBM4 RPS13 PRPF4 MRPS22 ZNF207 CTPS1 TSLIG3A HNRNPD NONO SDC2 SSB LYAR IMMT PRRC2C MAT2A RPL11 RPL6 SND1 XRCC6 TRIM28 RBBP4 XRN2 EBNA1BP2 MRPS9 HNRNPH1 ERH NPM1 SFPQ ILF3 TNPO1 RPL21 RPS16 HNRNPA0 CLTC ELP1 PNO1 CCT7 RPS26 SRRM1 HSPA1A CTCF YBX3 MTHFD2 CAD MACROH2A1 EIF3M EIF3I RPS15A SF3A1 GTF2I PNPT1 RACK1 ZC3H11A SART1 RPL14 DDX17 PRPS1 HSD17B10 SRSF5 LUC7L RPL5 ZNF768 NOM1 UPF1 RPL18 RPL22 GTF3C5 YBX1 PES1 PSIP1 IK DDX47 TOP1 PPP2R2A RSL1D1 HNRNPH3 DDX31 IGF2BP3 KCTD12 FXR1 RPL17 SSR1 HSPA5 SRRT KRR1 CPSF6 LARP7 HP1BP3 DHX15 LRRC59 CDC5L PRPF8 IQGAP1 POLR3A NUMA1 RPL26 DDX50 NOP2 DKC1 H1-4 CCT4 CCT6A SMC3 MOV10 SDHA ALYREF CAND1 DDX18 NOP16 ACIN1 H2BC12 SRSF4 WDR18 EIF3A MRPL11 RPL3 CCT8 MYBBP1A AMOT RPN1 LUC7L2 PRKDC RPS3A GTF3C4 RPL19 RBM14 PRPF3 HNRNPL RRP1B NOP56 RPL8 RPLP0 HACD3 PDS5B PRPF19 YTHDF2 TCP1 EIF3L RPS5 RCC2 RPL34 NME2 RPF2 NCBP1 H4C1 PAICS CSNK2A2 DHX57 PHF6 RPS14 HNRNPU PTBP1 RPL29 RRS1 RPL13 POP1 FIP1L1 KPNA2 NME1 CMSS1 YWHAB RFC4 LOC102724594 WDR36 EIF2S2 ZFR DDX5 SNRPF C8orf33 SF3B2 RPS10 YWHAQ RALY GTPBP1 PABPC4 SF3A3 MDN1 PPP2R1A YWHAE HNRNPR FBL RPS18 RPS19 MRPS35 FTSJ3 RBM28 RPL10 PRMT5 RPL9 MRPS18B KRI1 PPAN MYH9 TUBA1B PDIA6 SLC25A5 NOP58 FARSB SMC4 SMN1 NAT10 EIF4A3 GTF3C1 SRRM2 IRS4 EIF3E ABCF1 MAPK1 GIGYF2 PDCD11
Column: elife-98152-supp1.xlsx-Selected_Proteins-SERBP1_interactors; elife-98152-supp1.xlsx-Selected_Proteins-Gene_Name; elife-98152-supp3.xlsx-Shared_Interactors-SERBP1_interactors; elife-98152-supp6.xlsx-G4_Binders-SERBP1_interactors; elife-98152-supp6.xlsx-RGG-SERBP1_interactors; and 6 more

Genes (444): HNRNPC U2AF2 HSPA9 RPL18 SLC25A6 NOP56 ILF2 AHCY MAPK3 CDK4 HNRNPL EIF3E ZNF768 RBM10 PWP1 SAP18 TSR1 UBA1 RPL6 FLNA RANGAP1 POLDIP3 NAP1L1 ZC3HAV1 SRSF3 PYM1 WDR77 RARS1 MRPS31 RANBP2 ZC3H11A MCM3 RRP1 ABCF1 RPS20 RPL23 MRPS18B HNRNPU RCC2 SRSF4 RPS9 XRN2 HUWE1 DHX9 DHX36 NEMF HNRNPM RPS28 NPM1 ACTN4 DDB1 PPP2R1A SRPK1 EEF1G CSE1L GTF3C1 POLR2E RPS24 RBM39 RPS5 ZFR HNRNPD TMPO ZC3H18 HNRNPUL2 U2SURP PRPF4 RFC4 GRB2 RPL15 HNRNPH3 RPS18 EEF1D DDX31 STRAP PSMD2 RPS10 SLC25A5 HNRNPF SND1 DDX5 MRPS27 UPF3B PLRG1 SRRM1 SF3A3 RFC1 RRP12 LOC102724594 CPNE3 RPS26 PPP2R2A RAN MDN1 RBM4 RPL13A THRAP3 RPS3A G3BP1 POP1 PARP1 RPS14 ANAPC1 KRI1 HNRNPR XRCC6 SNRNP70 PSMD3 EIF4A3 FTSJ3 CKAP5 RPL7 HNRNPDL HNRNPK SNRPA YTHDC2 RPS4X DDX23 ALYREF NAT10 LYAR RFC2 RPS3 EIF4G1 GNL3 RPL26 GTPBP4 DDX21 SSBP1 DDX18 MRPS15 CSNK2A2 SF3B3 BYSL RPS27A HSPH1 DDX17 TOP1 SDHA VDAC2 HACD3 SUPT16H GRWD1 HNRNPA0 CPSF7 LRPPRC PES1 DDX1 NUMA1 SFPQ PDCD11 PPM1G KARS1 TRIM28 PLS3 IK HSPA1A POLR1C NSUN2 ELP1 SRSF6 GRSF1 DDX3X BOP1 YBX3 NOP2 MAGED2 LBR PRRC2A RALY RPL27 RPS12 TRA2B NOM1 RTRAF FMR1 BUB3 CPSF1 RBM26 RPL12 RPS11 RPL5 HP1BP3 AMOT RPS21 SNRNP40 SMC4 SRSF1 NOP58 RPL7A FBL USP7 UBA52 SNW1 PCBP2 NME2 PRKDC ACTN1 PRMT1 IGF2BP3 ELAVL1 RPS19 HAT1 RPS8 PDS5B DDX41 SRSF2 ADAR EBNA1BP2 PSMC6 POLR2B RTCB CSNK1E DKC1 CDC5L RPLP0 WDR36 RPL11 GTF3C5 PRPF8 NCBP1 DAP3 RBM28 SNRPN SRRM2 ACTG1 MTREX SLC25A11 YBX1 FIP1L1 EIF2S1 MFAP1 RPS15 YWHAZ PRPF31 BCLAF1 SF3A1 RPL17 ACLY RPL30 TSLIG3A PABPC1 RBBP4 PSIP1 SMN1 IPO7 FXR1 SMC2 RPL22 MTDH RPL36 THOC2 NOP16 UPF1 DHX15 HSPA8 PNPT1 RPS16 HSPA4L RPL35 PRPF6 KRR1 RPL10 RBM14 LUC7L RPL4 HNRNPA1 POLR1A SNRPA1 NOC2L PSMC4 NUCLEOLIN FXR2 GTF2I TNPO1 LARP7 CHD4 RPS7 USP10 IGF2BP1 RIOK1 PABPN1 MRTO4 YTHDF2 ACIN1 DDX47 CAND1 RPSA YWHAE DHX8 HSPA5 CCT8 SRPK2 TCOF1 KHDRBS1 IQGAP1 LRRC59 PRMT5 RAE1 MATR3 VCP SF3B1 RPL19 CHTOP TRA2A RBBP7 EEF2 MSH6 GTF3C3 RPS23 IMPDH2 SNRNP200 ATXN2L GNL2 MAPK1 NACA RRS1 HSPA4 PTBP1 MYBBP1A PUF60 PRDX4 PRPF19 SMARCA4 RRP1B TUBB4B BCAS2 RPL9 ANAPC7 SMC3 RPL13 KPNA2 DRG1 LTV1 EFTUD2 DEK LUC7L2 RPL23A NONO HTATSF1 USP39 CAD SPTBN1 DDX54 RPS2 COPS2 SMARCA5 MRPS26 NOLC1 RPS13 TRAP1 CLNS1A NUDT21 PHB2 RPF2 SRRT DHX37 MCM5 SSB CCT4 XRCC5 RPS25 RPS27 MYH9 RPS15A VDAC1 PNN HNRNPAB SCAF11 PNO1 SET RUVBL1 USP9X EIF3L PURA WBP11 HNRNPA3 SYNCRIP SNRPF MOV10 MRPL15 TBL3 MRPS9 ERH RPL3 CTCF DDX6 SMC1A RPS6 CSNK2A1 ZNF326 SART3 SRSF7 MRPS23 NUFIP2 SRP14 SRSF5 PELP1 PHF6 RACK1 SMU1 ZNF207 WDR18 ACTB EXOSC1 SNRPD2 GEMIN5 HDGFL2 EIF3A DDX27 SART1 POLR3A RBMX UQCRC2 HNRNPH1 GTF2F1 H4C1 C1QBP FASN ILF3 DDX24 PABPC4 PRPF3 TJP1 RSL1D1 LUC7L3 NKRF PTCD3 PSPC1 SUPT5H SRSF9 HNRNPUL1 POLR2A RPL10A SF3B2 COPS4 ASCC3 SSRP1 DDX50 CPSF6 ANKRD17 GTF3C4 HNRNPA2B1 PPAN
Column: elife-98152-supp1.xlsx-Cellular_Localization-SERBP1_interactors

Genes (111): RPS24 RPL36 TCOF1 RPL13 RRS1 RPS15A MYBBP1A EIF3L RPL31 RPS9 GTPBP4 RAN RSL1D1 PELP1 EBNA1BP2 NPM1 RPL35 RPS8 RAE1 EIF3A EEF1D RPS6 RPL23 RPS14 TOP1 NOP56 RPS16 NAT10 RRP1B PES1 DDX31 RPS19 RPL11 MRPS27 DKC1 GTF3C1 RPS10 RPS5 RPL18 PRKDC DDX47 POLR1C XRCC5 RPS27 RPL7 LYAR RPS7 DDX54 RPS11 PNO1 SMARCA5 TSR1 RRP12 RPS13 MTDH RPL5 RPS3A RPS3 PSPC1 NOP16 WDR18 EXOSC1 NOC2L RRP1 MDN1 NUCLEOLIN KRI1 DHX37 DDX17 WDR36 RPS23 RPS4X PPAN RPL26 DDX21 SMARCA4 BYSL MRTO4 GTF3C3 PWP1 XRN2 FBL NOP58 PLRG1 RPL34 NOM1 TBL3 FTSJ3 RPL4 C1QBP NOP2 EIF4A3 BOP1 MTREX RPS28 NONO KRR1 RPL13A DDX18 PDCD11 RPL27 RPF2 PARP1 RPS12 RPS27A RPL3 RPL19 RPL23A RPL12 GNL2 NOLC1
Column: elife-98152-supp1.xlsx-Nucleolus-Nucleolus

Genes (83): RPL7A TUT7 RPS20 IBTK LARP1B RBMS1 HELZ SCAPER GIGYF2 RPS3A LARP4 TNRC6B SPATS2 RRBP1 FAM120A YBX1 CNOT3 EIF2A G3BP2 YTHDF1 ZCCHC3 DHX57 SMG7 UPF3B MAP7 ZC3H7B STRAP SYNCRIP CSDE1 IGF2BP2 ZC3H7A TDRD3 CDV3 PABPC1 UBAP2L LARP1 PABPC4 NUFIP2 LARP4B SF3B3 ZNF598 FXR1 CNOT1 PRRC2A ATXN2 CAPRIN1 FUBP3 ANKRD17 SPATS2L EIF4B CKAP2 RPS10 PRRC2C FXR2 G3BP1 RIOK1 GNL3L TNRC6A ATXN2L YTHDF2 EIF4G2 UNK KTN1 SND1 ZC3HAV1 UPF1 EIF3A MAP3K20 PRRC2B ALG13 EIF4ENIF1 HDLBP CNOT2 UBAP2 YTHDF3 OTUD4 RNF10 MKRN2 IGF2BP1 MTDH FMR1 ANKHD1-EIF4EBP3 USP10
Column: elife-98152-supp1.xlsx-Bio_ID_Interactors_Nature-Pray

Genes (135): LARP4 ANKRD17 FMR1 MRPS7 RPS24 POP1 ZC3HAV1 CSNK2A1 PGAM5 NPM1 ATXN2L RPS25 HSD17B10 GNL2 PABPC4 TBL2 GTPBP4 RPL4 ME2 RPS6 PRMT1 PRPF8 YTHDC2 RRP12 MRPS15 RPL7A SND1 CSNK2A2 UPF3B RPS3 NEMF RPS10 RPL10 PRPF3 DDX24 YTHDF2 SRRT RRP1 PABPC1 DHX36 DKC1 MRTO4 FXR2 EIF2S3 LARP7 G3BP1 KTN1 RPS23 SF3B3 LTV1 CAPRIN1 LARP1 CSE1L USP10 RPS16 RPL11 ZNF768 RBM26 SDHA RPS26 RRBP1 PWP1 CTCF RIOK1 PRRC2C HNRNPU SSB HNRNPR MRPS26 KRR1 MAP4 HUWE1 USP7 RPS11 LRRC59 CSDE1 DHX16 STRAP PURA PES1 DRG1 G3BP2 DYNC1H1 RC3H1 BOP1 RRS1 FBL MTDH CPSF7 EFTUD2 RPS20 DDX6 DHX57 DHX8 YBX1 POLDIP3 GTF2F1 CKAP5 DAP3 RPS14 EIF3A FXR1 SYNCRIP GRB2 SNRNP70 FTSJ3 RPL5 SEC63 PSPC1 PRRC2A SFPQ UPF1 RPS19 CHD4 POLR3A EIF4B WDR77 DDX21 MRPS9 PNPT1 IGF2BP1 GTPBP1 NUFIP2 RPS3A YTHDF3 ILF3 EIF2A GIGYF2 PSIP1 CAND1 MOV10 CAPZB RCC2 MRPS27 TSR1
Column: elife-98152-supp1.xlsx-BioGRID_interactors-Interactor

Genes (146): RC3H1 HSD17B10 YTHDF3 PNPT1 DDX1 SDHA RPS11 DAP3 RIOK1 UPF3B G3BP2 LRRC59 EIF2A ZC3HAV1 EIF4A3 RPS10 CAPRIN1 CSDE1 LARP1 PES1 POP1 ELAVL1 CAPZB MRPS27 RRBP1 MRPS9 PWP1 LARP4 PRRC2C DDX21 RPS19 DYNC1H1 RPS20 RPL4 USP10 G3BP1 MTDH MRTO4 DHX36 FXR2 RPS23 RCC2 CTCF SSB SEC63 EIF3A WDR77 DRG1 GNL2 CSE1L HNRNPR TBL2 MRPS7 RPS6 EFTUD2 CSNK2A1 RRP1 DHX16 GIGYF2 FMR1 FXR1 SFPQ MRPS26 PABPC1 CAND1 SYNCRIP LTV1 GTPBP4 SNRNP70 YBX1 NEMF HUWE1 PGAM5 CPSF1 CPSF7 GTF2F1 KRR1 POLR3A IGF2BP1 RPL5 RPS24 DKC1 ME2 FTSJ3 DDX6 RPS26 TSR1 RPS16 UPF1 PRPF8 YTHDC2 KTN1 DHX57 PRPF3 PURA HNRNPU RPL7A DDX24 RPS25 RRP12 EIF4B CDC5L NPM1 SRRT USP7 STRAP CHD4 POLDIP3 RPS14 LARP7 PRRC2A GRB2 SND1 YTHDF2 SUPT5H XRN2 MOV10 RPL10 RPL11 ANKRD17 PABPC4 ZNF768 PSIP1 DHX8 RRS1 RPS3A GTPBP1 GRSF1 RBM26 BOP1 NUFIP2 DDX3X MRPS15 ATXN2L MAP4 FBL ILF3 PRMT1 EIF2S3 CKAP5 CSNK2A2 PRPF19 EIF4A1 SF3B3 PSPC1 RPS3
Column: elife-98152-supp1.xlsx-Summary_Interactors-SERBP1_interactors_our_study

Genes (144): RPS8 RPS17 RPS27 CDK2 EEF2 HSPA1A HUWE1 RPS25 CETN3 DDX10 RANBP9 RPL31 NOL6 CDK9 GNL2 EXOSC10 RPL23A G3BP2 HSP90AB1 KAT5 LSM1 MED31 POLR2A HSPA6 PASK RPS19 RPS15 PRKAA2 USP10 COPE SRPK1 SACM1L RUVBL2 ZC3H15 SEC31A RPL5 H2AZ2 GTF2E1 RPL13A RPS12 NOP53 RPF2 TBC1D5 SETD2 SBDS PRPF40B RPS15A G3BP1 RAN RPS20 CLINT1 PUM2 YKT6 CNBP PSMA2 USP46 SUPT16H RPS9 HEATR1 RPS13 HDLBP RPS7 ABCE1 NOC3L MRGBP RPS26 XRN1 NEDD4L SLC35D4 DDX6 SAMD4B AP3D1 SAMM50 RPS2 CHAF1B RPS18 NHP2 MARCHF6 POLE DHX15 GPD1 SENP7 ING5 CYB5R2 PCID2 EIF2AK4 LSM12 POLE2 ATXN2L PTGES3 SIRT1 SKIC2 PLPBP RPL10 DNAJB5 RPL17 WDR33 WDR5 SIN3A ENY2 RACK1 RPL27 KRR1 SPCS1 RPS14 RFC3 RPL26 CDC73 ABCC1 RPLP0 SF3A2 SUMO1 DHX37 ZC3H14 PRC1 RPSA TMED2 RPS6 PSMD4 HSPA1L PUM3 NIFK RANGRF NSUN2 PSMD14 TSR2 TSR1 RPS3A XPO1 DPH1 GID4 AURKC EIF2S1 PCBP2 CAMKK2 HSPA1B TMED5 RPS10 PIN1 HAT1 TMEM208 RPS3 NOC2L SF3B2
Column: elife-98152-supp3.xlsx-Physical_Homologs-physical_interactors_1; elife-98152-supp3.xlsx-Shared_Interactors-STM1_physical_interactors

Genes (142): SPCS1 DNAJB5 GTF2E1 RPS7 HSP90AB1 CHAF1B YKT6 NOC2L LSM12 ATXN2L SRPK1 LSM1 RFC3 RPL31 SUPT16H TSR1 HEATR1 RPF2 PASK NHP2 CLINT1 CDC73 ZC3H15 TMED2 RPL13A GNL2 PSMD4 SAMD4B PCBP2 RPS15A RPL10 DDX10 HDLBP TMED5 GID4 ZC3H14 CDK2 HSPA1L CETN3 AP3D1 PRC1 PCID2 KAT5 EIF2S1 ING5 RPS14 SIRT1 PTGES3 NSUN2 SF3A2 RACK1 PSMD14 XRN1 TSR2 PIN1 MRGBP PLPBP G3BP1 SACM1L SAMM50 WDR5 NEDD4L RPL26 NOL6 EEF2 RPL27 RPL23A SETD2 EXOSC10 RPS6 RPS10 HSPA6 USP46 TMEM208 CYB5R2 DHX37 ABCC1 CDK9 SBDS RPS3A G3BP2 SEC31A HUWE1 RUVBL2 DPH1 HSPA1A RPS19 RPS26 SENP7 SLC35D4 RPS3 PUM3 PUM2 RPS15 RPS20 RPL17-C18orf32 SIN3A RPL5 EIF2AK4 XPO1 TBC1D5 RAN RPS2 DDX6 GPD1 KRR1 POLR2A RPLP0 PRKAA2 RPS27 NOC3L RPS25 RPS9 NOP53 COPE ENY2 RPS13 ABCE1 RPS12 SF3B2 POLE CNBP H2AZ2 HSPA1B PSMA2 USP10 RPSA RANBP9 RANGRF POLE2 RPS8 PRPF40B RPS17 AURKC NIFK MARCHF6 WDR33 DHX15 HAT1 SUMO1 CAMKK2 MED31
Column: elife-98152-supp3.xlsx-Physical_Homologs-Ortholog_ID

Genes (144): SLC35D4 RPS17 POLE2 WDR33 HEATR1 RUVBL2 RPL17-C18orf32 RACK1 PSMD14 POLE RPL13A CAMKK2 TMED2 DHX15 SKIC2 RPS15A RPS7 SACM1L GPD1 NIFK MED31 RPL23A COPE DDX10 USP10 SF3B2 SAMD4B EIF2S1 TSR1 CETN3 NSUN2 PRC1 ING5 POLR2A ABCC1 EEF2 CYB5R2 NOL6 NOC2L RPS19 XPO1 LSM12 HDLBP DHX37 EXOSC10 HSPA1B WDR5 PSMD4 TSR2 TBC1D5 PUM2 PSMA2 ABCE1 RPLP0 PIN1 SAMM50 SIN3A RPS13 LSM1 SENP7 RPS25 ZC3H14 RPF2 PCID2 MRGBP RPS8 SEC31A RPL31 CLINT1 MARCHF6 HUWE1 RPS3 RPS26 RFC3 PTGES3 ATXN2L RPL26 SRPK1 GID4 SUMO1 G3BP1 CDC73 RPS18 AURKC SETD2 HAT1 HSPA6 RPS12 SPCS1 CNBP PUM3 RPL5 RPS3A GTF2E1 NEDD4L DNAJB5 HSPA1A YKT6 CDK2 SF3A2 PASK KRR1 ZC3H15 RPS27 RPS2 RPS14 XRN1 PRKAA2 RPS15 SIRT1 NHP2 NOC3L EIF2AK4 TMEM208 SUPT16H ENY2 RANBP9 RAN RPL10 RPS20 TMED5 RANGRF H2AZ2 PCBP2 DPH1 HSPA1L RPS9 PRPF40B SBDS KAT5 G3BP2 USP46 CDK9 DDX6 RPSA HSP90AB1 CHAF1B RPS6 AP3D1 GNL2 RPL27 RPS10 NOP53 PLPBP
Column: elife-98152-supp3.xlsx-Physical_Homologs-Ortholog_Gene_Symbol

Genes (452): ILF2 NOP56 PDIA6 SRRM2 GNL2 LARP4 RPL27 COPS4 RIOK1 MYH9 GTF2F1 MRPS2 FARSB SRSF1 DDX17 KRR1 CHD4 FMR1 RCC2 SRSF2 RPS21 H1-10 PRDX4 MCM5 NUDT21 SF3B3 RPL15 RTCB ILF3 SDC2 RAE1 YWHAQ SND1 DARS1 FARSA ACTN4 CDC5L ACIN1 EIF3G LOC102724594 XRCC6 PDCD11 KHDRBS1 AMOT RBMX CLTC RPS8 EIF3C DDX3X RPS5 HNRNPL RAN LARP7 POLR2B ABCF1 MATR3 MTREX DDX41 NUMA1 HNRNPD H1-0 SMC1A RPL22 SNRPA1 RPL7 DHX15 SET WBP11 YWHAE EIF4A3 PABPC1 YWHAB MFAP1 PPP2R1A RBM39 UQCRC2 RPS10 RPS3 EIF4G1 NPM1 MRPS9 SNRPD2 SNRNP40 SRSF7 IGF2BP1 GLUD1 EFTUD2 SF3A3 RFC2 THOC2 HSPA9 MCAT SUPT5H SYNCRIP VDAC1 H1-4 GTPBP4 RBM14 CSNK2A2 TOP1 SF3B1 FXR1 NOLC1 PRPF6 RPS9 RACK1 PHF6 RPL17 MTDH DDX6 NEMF ACTG1 DDX47 GIGYF2 MAPK3 BYSL SFPQ USP39 FBL SMC2 RPL35A U2AF2 PUF60 ASCC3 CCT8 EIF3A MAPK1 SRPK2 XRCC5 HSPA5 EIF3L RPS4X RPL23A RPS11 ALDH3A2 HSD17B10 NACA RPS24 CPSF7 MRPL15 HSPA1A YWHAZ YWHAH RPLP0 RPS15 EEF1B2 CCT2 HNRNPDL RPL14 RBM10 RPL23 PRPF4 CPSF6 RPS7 MRPS18B PRPF8 TBL3 SPTBN1 BCAS2 RPL26 CTPS1 PSPC1 PAICS NAT10 EEF1D SLC25A13 CAPRIN1 PSMC4 EIF3B CAPZA1 SNRPA EPRS1 HSPA8 MRPS28 CLNS1A NCBP1 RPS27 HNRNPA1 PNPT1 CKAP5 SMU1 TCP1 TRAP1 LYAR SF3B2 TRA2B SUPT16H HNRNPUL1 IMPDH2 RANBP2 EIF2S3 RPL34 PRPF3 ADAR DHX8 PRPF19 EIF3F RPS28 CAND1 IGF2BP3 RPL28 SMC4 HNRNPF YTHDC2 RPL36 RPL12 MRPS7 SF3A1 FXR2 RPL11 PYCR1 CCT7 SSRP1 MRPS27 POLR1A CPSF1 DDX50 DKC1 PHGDH CSNK1E RPS26 GEMIN5 PARP1 H2BC11 PPP2R2A RPL35 CCT6A PRKDC MTHFD2 HNRNPA0 SMARCA5 SDHA PNO1 EIF4B HP1BP3 DHX9 HUWE1 SSB SNW1 KPNA2 ACTB LBR MRM3 RPL4 DHX36 HSPD1 RPL21 HNRNPA3 YBX1 HDGFL2 ALYREF POLR2A MRPS22 FIP1L1 RPLP2 HSPH1 EIF3E PTCD3 PHB2 DYNC1H1 POLR1C HNRNPC EEF2 UPF1 CCT3 ZC3HAV1 PRDX3 SRRM1 SART1 CSNK2A1 KCTD12 YWHAG EIF3H EIF3D ANAPC7 RPL31 G3BP2 SNRNP70 HNRNPR NKRF PGAM5 EIF5B MAT2A POLR3A WDR77 RBM4 PSMD2 TJP1 UPF3B PRMT5 PLS3 TRIM28 MRPL11 SART3 HNRNPH1 PABPN1 RPL24 DRG1 PRPS1 RPS2 RPL7A RPL29 RBBP7 RANGAP1 RPL10 RPS23 ELP1 PSMD3 PSIP1 YTHDF2 HAT1 ELAVL1 RPN1 SMARCA4 SMC3 LTV1 RARS1 CEP170 DAP3 GRB2 RUVBL1 NME2 RPL8 UBA52 LARP1 RPL9 ERH MRPS31 HNRNPA2B1 USP9X MCM3 EEF1G RPL5 PES1 KARS1 TUBA1B COPA PCBP2 DEK RPS18 NOP58 ACLY SPTAN1 ATP2A2 EXOSC1 TSR1 RBBP4 MRPS26 RPS27A G3BP1 HNRNPM SMN1 DDX1 GRSF1 USP7 RTRAF EIF3M RPL36A SNRPF MACROH2A1 RFC4 RPL13 MSH6 RALY RPS15A EIF3I RPS20 RFC1 DDB1 RPS25 UBA1 PRMT1 PTBP1 PSMC6 GTF2I SRP14 RPS19 CKMT1A RPL18A RPS13 RPS3A NONO RPS14 RPS6 SAP18 TUFM SRPK1 HADHA RPL18 WDR36 TNPO1 CAD RPSA IQGAP1 VCP SLIT2 DDX5 COPB2 POLR2E SLC16A1 CDK4 RPL27A ACTN1 RPL3 DHX30 MRPS35 RPL10A H4C1 RPL13A SRSF3 CCT4 MRPS5 MRPS23 NUCLEOLIN DDX21 SRRT AHCY FLNA MRPS15 RPL30 NAP1L1 DDX18 EIF2S2 PDS5B RPS12 RPL6 ANAPC1 PRPF31 H2BC12 HNRNPAB HNRNPK SSBP1 RPL19 COPS2 EIF2S1 HTATSF1 NME1 DHX37 CSDE1 RPL32 FASN CTCF C1QBP DDX23 SNRNP200 EIF4A1 PLRG1 RPS16 YTHDF3 IK ME2 POP1
Column: elife-98152-supp4.xlsx-Summary_IDRs_SERBP1_interactors-Unnamed_1

Genes (136): TRIM28 SFPQ YTHDF2 EEF1D KHDRBS1 SMARCA4 LARP4 YTHDF3 H2BC12 FBL HNRNPM CAND1 HNRNPF MAT2A SRPK2 PRDX4 SNRNP70 KARS1 RBBP4 TJP1 PRPF19 RPLP2 HNRNPAB PTBP1 RBM14 H1-4 NUCLEOLIN G3BP1 ACTN1 MACROH2A1 MATR3 TNPO1 NPM1 UPF3B KPNA2 PHF6 EIF4A3 GEMIN5 HNRNPA2B1 NOLC1 SUPT5H EIF2S1 FASN RANBP2 SRSF2 PAICS MAPK3 GRB2 SRSF1 SRSF7 CPSF6 HNRNPC RBBP7 RPL4 HADHA CAPZA1 PSIP1 HNRNPA0 SNRPF TOP1 DDX5 RPL23A RPL24 PRMT5 ALYREF TUBA1B ELAVL1 DDB1 NCBP1 PLRG1 HNRNPA3 WDR77 SNW1 PPP2R1A RAN CAD EIF4G1 SRRT H2BC11 HNRNPA1 VCP HNRNPDL GNL2 H1-0 HSPA8 HNRNPD RBMX PARP1 CHD4 UPF1 U2AF2 FMR1 SNRPD2 ILF2 YWHAZ PSMC4 CAPRIN1 XRCC5 HNRNPH1 RBM39 ELP1 FLNA RPS27A SMN1 SND1 CLTC YWHAB PSPC1 LOC102724594 EIF4B H4C1 HSPA5 SF3B1 PABPC1 NONO NACA PLS3 SSB DDX23 SNRPA RFC1 GTF2F1 SRRM1 DDX3X XRCC6 YWHAE G3BP2 USP7 MSH6 PHB2 TRA2B IGF2BP1 PUF60 POLR2A DDX6 DHX9
Column: elife-98152-supp4.xlsx-Summary_IDRs_SERBP1_interactors-Unnamed_3

Genes (446): HNRNPK RBM14 PRMT1 CTCF YTHDF2 POP1 PARP1 ACTB NOP56 LARP1 RPL5 PNPT1 RPL22 NUDT21 RPL28 YBX1 TSR1 SRSF7 NONO MRPL15 POLR2B RPL8 CDC5L SET PSIP1 DEK SMC3 RAN ELP1 SPTBN1 AMOT CPSF6 RBM4 MRPS27 EEF1B2 RPL18A SNRNP200 EIF3A MTHFD2 ANAPC7 RPL10A HSPD1 KPNA2 H2BC12 ZC3HAV1 DDX6 COPS2 NOP58 ADAR MRPS2 RANBP2 EEF1D MACROH2A1 ACIN1 SMARCA4 SRRM2 SART1 LTV1 RPS15A WDR36 SLC25A13 MSH6 FBL EIF2S2 SF3A1 NKRF CCT6A YTHDC2 EIF3L GEMIN5 RPL18 HNRNPR PTBP1 HSPA5 KHDRBS1 WDR77 ERH EIF3C LARP4 TUFM PAICS USP7 EPRS1 MRPS35 PSMC4 RPL7 HNRNPA1 LARP7 FARSA GRSF1 SNRNP70 ALDH3A2 MYH9 SART3 HDGFL2 EIF4A3 PES1 RPL26 EIF3G SRPK2 SNRNP40 ABCF1 RPS18 DHX36 SMN1 SF3B2 CHD4 SRPK1 SNW1 SMC4 RPL23A ME2 SND1 IK RPS19 RPS21 ACTN4 PRPF8 MCM3 HNRNPF DHX8 PHGDH SMC2 GIGYF2 SLIT2 MRPS5 POLR1A RBBP7 KARS1 RPS26 DHX37 DDX47 HNRNPD CPSF1 HUWE1 ACLY RPL11 H1-10 MCAT TNPO1 RPL36A PRPF3 ACTN1 MAPK1 NUMA1 FMR1 RBM39 DYNC1H1 H4C1 CCT3 EEF1G CLNS1A RPS11 YWHAE RPS16 CKAP5 PDIA6 MRPS28 PRPS1 MRPS18B YWHAG RFC1 ATP2A2 MTDH EIF3B EIF3I VDAC1 FIP1L1 EIF2S1 UBA1 NUCLEOLIN RPS13 ASCC3 DDX41 GTF2I UBA52 SSBP1 GTF2F1 PRDX3 DDX17 SF3B1 HNRNPC YWHAB HNRNPA2B1 SMU1 U2AF2 EIF4G1 SNRPD2 HNRNPUL1 PGAM5 HNRNPL CSDE1 HADHA ELAVL1 PABPN1 SRSF3 UQCRC2 PSMD3 RFC4 DDB1 EIF3M USP39 EIF3H CEP170 NCBP1 PRKDC RPL23 POLR1C HSD17B10 DDX18 SRRM1 SDHA YWHAZ HP1BP3 SUPT16H RPS27A DDX50 RIOK1 RPL9 HNRNPAB RFC2 RPS24 DDX3X RPS7 MFAP1 PRPF4 CCT4 CCT8 GRB2 CSNK2A2 EIF3F SFPQ CAND1 LYAR RPS10 RPN1 HSPA1A COPB2 DHX30 SMARCA5 FLNA PTCD3 RAE1 COPS4 UPF3B HTATSF1 SSRP1 DDX1 PHB2 RPLP2 PYCR1 SNRPA DDX5 RBMX RPL12 IGF2BP3 RPS23 RPL4 RCC2 MRPS22 RPL14 PSPC1 EIF3D RPL24 MCM5 SSB RPS15 MRPS7 TCP1 RTRAF RPS27 RPS20 NACA PPP2R1A CSNK1E MRPS31 FXR2 PUF60 RPS3A FARSB TRA2B CSNK2A1 SNRPF TOP1 DDX21 SNRPA1 GTPBP4 EXOSC1 NAT10 DDX23 EFTUD2 MTREX RPL32 FASN COPA G3BP2 PHF6 CLTC RPL21 MRPS26 PPP2R2A TBL3 TRIM28 SF3B3 CCT2 PSMC6 HNRNPM HSPA8 G3BP1 RPL35A RPL6 PSMD2 CAD RPL17 CTPS1 RBBP4 RPLP0 SMC1A ACTG1 HSPH1 MRM3 SRSF2 HAT1 PRPF19 VCP ILF3 PDS5B RPS9 SUPT5H RPS25 SF3A3 MRPS15 EIF3E RPL35 DHX15 RPS28 SPTAN1 RPL13A HNRNPH1 CAPZA1 MRPS23 RPS2 DARS1 CKMT1A YWHAH SLC16A1 RPL13 IMPDH2 IGF2BP1 PCBP2 NEMF PRMT5 SDC2 RPS3 RPL34 WBP11 LOC102724594 PLRG1 RPL29 MRPS9 GLUD1 TRAP1 XRCC6 YTHDF3 RANGAP1 RPL19 POLR3A MRPL11 RACK1 SAP18 KRR1 CAPRIN1 PRPF31 RPS5 POLR2E RPS12 PABPC1 THOC2 RPL31 RPS8 PNO1 C1QBP CCT7 RPL15 PRDX4 DRG1 H2BC11 YWHAQ RPL3 EIF2S3 MAPK3 SRRT HSPA9 RPL30 EIF4B GNL2 H1-4 RPS14 CPSF7 POLR2A NPM1 XRCC5 PDCD11 SRSF1 IQGAP1 FXR1 MAT2A RUVBL1 RPS6 PRPF6 TJP1 CDK4 BYSL ANAPC1 PLS3 EEF2 SRP14 RPL27A DHX9 LBR EIF5B KCTD12 RPL10 RTCB RARS1 NME1 RPL36 RPL27 NAP1L1 RPSA RBM10 NME2 EIF4A1 ALYREF AHCY UPF1 H1-0 DAP3 BCAS2 USP9X TUBA1B RPL7A DKC1 SYNCRIP RPS4X RALY
Column: elife-98152-supp4.xlsx-Summary_IDRs_SERBP1_interactors-Unnamed_5

Paper: PMC11820137 (part 1 of 9)
